Paper: PMC12008376
Gene lists read by software from the paper's tables and supplementary files (Rummagene). Names were converted to human gene symbols, whatever the organism studied; row order is not kept.

Column: 41467_2025_58778_MOESM1_ESM.pdf-1-Taqman_gene_expression_assays
Genes (6): GDF15 CXCL8 OAS1 CDKN1A HPRT1 IFI44L

Column: 41467_2025_58778_MOESM4_ESM.xlsx-Fig_S10-mRNA_expression_of_AAV_signalling_markers_in_astrocytes
Genes (6): IL6 ISG15 IFI44L OAS1 TCEAL1 GDF15
